Paper: PMC5553449
Source: Rummagene, which extracts columns of genes from supplementary tables. Genes are given as human symbols even where the study used another organism, and not in the table's order.

Column: v1.xml-Table_1-Unnamed_0
Genes (5): CRP, IL10, IL1RN, IL2, IL6
